Paper: PMC9519971
Source: Rummagene, which extracts columns of genes from supplementary tables. Genes are given as human symbols even where the study used another organism, and not in the table's order.

Column: 41598_2022_Article_20513.nxml--PG
Caption: In this study, we collected a total of **1**  Measures of diversity for 112 Malus accessions from five 18 populations calculated from 8426 SNPs. PG, population group; P, private alleles, N, number of individuals; Ho, observed heterozygosity; He, expected heterozygosity; Pi (π), nucleotide diversity; FIS, inbreeding coefficientC1C2C3C4C5C6C7
Genes (6): C2, C3, C4A, C5, C6, C7
